Paper: PMC11829514 (part 1 of 4)
Source: Rummagene, which extracts columns of genes from supplementary tables. Genes are given as human symbols even where the study used another organism, and not in the table's order.

Column: 13195_2025_1694_MOESM1_ESM.xlsx-Table_S2-Unnamed_2; 13195_2025_1694_MOESM1_ESM.xlsx-Table_S5-Unnamed_2
Genes (113): CACNA1S KCNQ5 CHRM1 KCNQ4 FYN PIK3CB ADCY6 PRKACG ADCY1 BCL2 ITPR1 AKT2 ADCY7 GNB3 CAMK4 PIK3R6 CACNA1B KCNJ14 GNAI2 PIK3CG GNG10 KCNJ6 CREB3L2 GNAI1 GNG12 CACNA1A CHRNB4 ATF4 AKT3 GNG4 KCNJ3 ADCY4 GNAI3 CHRM2 CACNA1C MAP2K1 PRKCG PLCB3 ADCY2 PLCB2 KCNQ1 PIK3R1 NRAS MAPK1 ADCY5 KRAS CREB5 PRKCB CHRNA4 FOS GNB2 PIK3CA CREB1 ADCY8 GNAQ GNGT2 CHRM4 GNG8 GNG13 AKT1 ACHE CHRNA6 KCNQ3 CACNA1F KCNJ4 GNGT1 CAMK2A PLCB1 CREB3 CREB3L1 GNG7 HRAS CHRNA7 CAMK2B PIK3R3 KCNJ18 PLCB4 KCNQ2 ADCY9 CHRM5 CAMK2D CREB3L3 PRKACB CHRM3 KCNJ12 CHRNA3 ADCY3 CHRNB2 PRKCA ITPR2 GNG5 GNB5 PIK3R5 GNB1 GNAO1 MAPK3 ITPR3 SLC5A7 JAK2 GNG2 CAMK2G CREB3L4 PIK3R2 CACNA1D GNG11 SLC18A3 KCNJ2 PRKACA GNA11 PIK3CD CHAT GNG3 GNB4

Column: 13195_2025_1694_MOESM1_ESM.xlsx-Table_S2-Unnamed_3; 13195_2025_1694_MOESM1_ESM.xlsx-Table_S5-Unnamed_3
Genes (60): PPP2CB BRAF PLCB3 GUCY1A1 GRID2 MAP2K2 GNAI2 GNAS CACNA1A PPP2R1A MAPK3 GNAI1 PLA2G4A IGF1 ITPR2 PLA2G4F GNAZ PRKCB MAP2K1 IGF1R GUCY1B1 GNAQ GRIA1 LYN MAPK1 GUCY1A2 GNAI3 PLA2G4C PLA2G4E NRAS PRKG1 GRIA3 CRH PLA2G4B GRIA2 ITPR3 GNA13 PLCB2 JMJD7-PLA2G4B PRKCA ARAF PRKCG PRKG2 PPP1R17 PPP2R1B CRHR1 RAF1 PPP2CA PLCB1 PLCB4 RYR1 PLA2G4D HRAS GNA11 GNAO1 NOS1 ITPR1 GRM1 KRAS GNA12

Column: 13195_2025_1694_MOESM1_ESM.xlsx-Table_S2-Unnamed_4; 13195_2025_1694_MOESM1_ESM.xlsx-Table_S5-Unnamed_4
Genes (302): PRKCD LTA TRAF1 OPA1 PSMB8 CASP10 PARP3 AIFM1 PIK3R1 PRF1 APIP CYCS IKBKG TRADD PRKCQ PSMC1 AVEN DCC PSMA8 MCL1 EIF2S1 PSMC5 TNFRSF1B PSMA6 DAXX KRAS CASP2 ITPR1 NFKBIE STK26 GADD45A CASP3 DDIT3 CTSS PSMD9 IL3 DBNL BID TNFRSF21 ACTG1 ACTB CSF2RB H1-0 TP53 TFDP2 TP53BP2 TUBA1A CTSB PDPK1 PSME2 PIK3R2 CTSD UNC5A PSMA4 CASP7 FOS H1-3 PSMD2 PPP1R13B CASP4 BCL2 KPNB1 PIDD1 TNFRSF10A CTSZ PSME3 CHUK TFDP1 CAPN1 IRF7 SPTA1 TUBA1C NFKBIA CTSF ATM MAPK3 SPTAN1 BCL2A1 PLEC YWHAH E2F1 TNFRSF25 TNFRSF1A LY96 BCL2L11 SEM1 SFN PIK3CD TNFSF10 TUBA1B NMT1 IRF6 PSMD7 PPP3R1 ITPR3 YWHAG BAD PSMB5 MAP2K2 CTSV LMNB1 PSMB7 GSN PSMD6 DAB2IP BAK1 BBC3 PSMD3 CFLAR UBC BOK ERN1 PSMC6 YWHAQ DSG2 PSMF1 PSMC4 PIK3R3 TP63 HELLS MAP2K4 TJP1 PSMB3 TNF DFFA YWHAE PSMD11 MAP2K1 IRF3 NTRK1 RPS27A TICAM2 HMGB1 HMGB2 IGF2 IRF4 ARHGAP10 PSMA5 BCL2L2 PIK3CB TUBAL3 TP53AIP1 ENDOG ROCK1 PSMB2 AKT2 PARP4 TRAF2 IGF1R AKT3 PARP2 RAF1 H1-4 DAPK3 PSMD12 IGF1 BIRC5 DNM1L MAPK10 CTSW CASP6 RELA OMA1 DAPK2 CDH1 PSMA3 GZMB PSMD4 CTNNB1 GADD45G PSMD14 CASP1 H1-1 JUN EIF2AK3 PSMB4 BMX DFFB FAS NRAS GADD45B TRAF3 CASP9 CRADD DAPK1 IL3RA BNIP3L DSG3 LMNB2 CD14 YWHAB PPP3CC TUBA3D APPL1 TNFRSF10B CTSH SATB1 CTSK H1-2 CDKN2A ACIN1 TUBA4A HRK PSMB6 MAGED1 CTSO BMF PARP1 PKP1 PSMD8 PSMA7 MAP3K5 TUBA8 MAPK1 BCL2L1 KPNA1 MAP3K14 PSMB9 PTPN13 NGF PTK2 HTRA2 DSG1 OCLN TUBA3E ADD1 C1QBP TLR4 MDM2 FADD IKBKB YWHAZ XIAP PSMD10 PSMB10 SEPTIN4 PMAIP1 BAX TICAM1 RIPK1 CARD8 PIK3CA GSDMD APC PAK2 BCAP31 BIRC2 PSMD5 CTSC UACA H1-5 NFKB1 MAP3K1 PSMC2 AKT1 STK24 CASP8 APAF1 NFKBIB FNTA MYC TUBA3C PSMD1 PSME1 DYNLL2 CAPN2 HRAS ATF4 CASP12 PSMD13 LMNA CTSL VIM UBA52 IRF2 ITPR2 SCAF11 PSMA1 PSMA2 DIABLO BIRC3 TP73 DSP IRF1 PSMB1 MAPK9 TMED7-TICAM2 IRF5 MAPK8 STAT3 GSDME UBB GAS2 MAPT UNC5B PSME4 FASLG TJP2 DYNLL1 PSMB11 CLSPN PSMC3

Column: 13195_2025_1694_MOESM1_ESM.xlsx-Table_S2-Unnamed_5; 13195_2025_1694_MOESM1_ESM.xlsx-Table_S3-Unnamed_4; 13195_2025_1694_MOESM1_ESM.xlsx-Table_S5-Unnamed_5
Genes (288): ATP2A1 FGF22 NLK ERBB4 PDGFRA CACNA1A CALML6 HTR2A CAMK4 ITPKB ATP2B4 MCU FGF18 F2R P2RX7 FGFR2 AGO1 TNRC6B PLCG2 GRM5 CHRM3 PRKCB SLC8A1 LTB4R2 CALM3 CHRM5 ADRA1B ADCY1 P2RX5 PDE1B PRKG2 TRHR HTR5A MYLK3 PLCZ1 HRC PLCB3 RYR3 PRKACA EDNRB CAMK2B GRIN2A PRKG1 PLCD3 NTRK2 FGF2 SLC25A31 TNRC6C PPIF DRD1 SLC8A3 TPCN1 GNA14 HRH2 PLCD4 PDE6G HTR2C CAMK1 BDKRB2 OXTR GNAS GNG4 FGF4 GNAQ GRM1 ADCY3 FGF9 NGF GNG5 FGFR1 FZD5 TBXA2R PPP3CA CALM2 FGFR3 PRKACG GNGT1 MOV10 MST1 VEGFA CALML4 FGF23 RYR2 DRD5 FZD6 GNG11 GNAO1 GNA11 PTGFR CHRM2 STIM1 ATP2A3 CALML5 FGF16 FGF20 PDGFC CYSLTR1 MAP3K7 LEF1 CAMK1D PLCD1 FGF10 AVPR1B PLCB1 TCF7L2 GNB2 VEGFC P2RX6 ADCY4 ITPR2 P2RX3 GNG3 PPP3CB WNT5A PPP3CC CACNA1H ADCY7 FGF8 CACNA1F HTR2B TCF7L1 CACNA1D MYLK2 GNG13 ADRB2 SLC25A5 HTR6 AGO4 FGF1 PDE1C CAMK2G VDAC1 KDR VDAC2 SLC25A4 ASPH TCF7 AVPR1A ERBB2 ADORA2A CHRNA7 PDGFRB BDKRB1 KRAS PRKCG GNG10 FGF5 PLCB2 PHKA2 TNRC6A ADRA1D PHKG1 PTAFR NTRK3 EGFR PLN HTR4 TACR2 ORAI3 GDNF SLC8A2 FGF6 ADRB1 MCOLN1 PTGER1 CACNA1E AGO3 FGF19 ATP2B3 PHKG2 LHCGR ORAI2 ATP2A2 CASQ2 CTNNB1 NOS3 PDE6B MCOLN2 CACNA1G CHRM1 CD38 CALML3 VDAC3 GNA15 PTGER3 PDE1A GNG8 CACNA1S PTK2B PDGFD NOS1 PLCG1 VEGFD FGF7 FLT4 MYLK4 CXCR4 PDGFA ADRA1A GNAL WNT11 CCKAR CYSLTR2 GNG2 CASQ1 NOS2 CAMK2A TRDN EGF TACR1 TPCN2 ITPR3 TNNC2 RYR1 PRKCA PPP3R1 GRIN2C GNB1 PLCE1 ADRB3 CACNA1I EDNRA P2RX4 NTRK1 HGF GNAT2 FGFR4 CAMK1G GRIN2D FZD2 HTR7 PPP3R2 AGTR1 ADORA2B FZD3 ERBB3 FGF21 GRIN1 ATP2B2 FLT1 AGO2 PLCB4 NFATC1 FGF17 CAMK2D HRH1 TACR3 MST1R GNB4 IGH GNG12 PHKA1 ITPKA ITPKC ORAI1 FZD4 SPHK2 CACNA1B MCOLN3 CACNA1C PDE6A ADCY8 PRKACB ADCY2 GNGT2 GNB3 RET FGF3 PDGFB ADCY9 P2RX1 STIM2 GNG7 SPHK1 TNNC1 NTSR1 MET PHKB GNB5 ITPR1 SLC25A6 GRPR ATP2B1 VEGFB CALM1 P2RX2 MYLK CCKBR

Column: 13195_2025_1694_MOESM1_ESM.xlsx-Table_S2-Unnamed_6; 13195_2025_1694_MOESM1_ESM.xlsx-Table_S3-Unnamed_7; 13195_2025_1694_MOESM1_ESM.xlsx-Table_S5-Unnamed_6
Genes (114): PLA2G4A GNG4 ADCY3 GLUL GRIA3 DLGAP1 GLS2 GRK3 SHANK3 GRIK2 SLC17A6 SLC38A1 GNB3 GRIN2C SLC38A2 PLCB1 GNG3 PRKCG GRM2 GRIN3A ITPR2 GNGT1 GNG10 GRIN2A GNGT2 GNAO1 SLC38A3 PRKACA PLD2 DLG4 GNAI3 GNB5 PLA2G4B PPP3CA ADCY2 GRM4 SLC17A8 JMJD7-PLA2G4B GNG2 SLC1A2 PPP3CC ITPR1 CACNA1A SLC1A7 GLS PLA2G4C SLC17A7 ITPR3 CACNA1D GRM6 GRIN3B PLCB3 KCNJ3 SHANK1 CACNA1C PLA2G4F GNAS GRIN2B GRIN2D GRIK1 GRM8 PRKACG ADCY1 SLC1A1 TRPC1 GRIK4 HOMER3 ADCY5 PLD1 GRK2 GRIA2 SLC1A3 GNG11 ADCY9 GRIK5 HOMER1 PRKCB GNG7 GRM1 PLCB2 PPP3CB GNG5 GRM5 GNB1 PRKACB GNB2 GNG12 GRM7 MAPK1 PLA2G4D GNG13 ADCY8 SLC1A6 PPP3R2 GRIN1 GNAI2 GRIA4 PLA2G4E HOMER2 GRM3 PRKCA GRIK3 GNB4 GRIA1 ADCY4 GNAQ MAPK3 ADCY7 ADCY6 GNG8 SHANK2 PPP3R1 PLCB4 GNAI1

Column: 13195_2025_1694_MOESM1_ESM.xlsx-Table_S2-Unnamed_7; 13195_2025_1694_MOESM1_ESM.xlsx-Table_S3-Unnamed_10; 13195_2025_1694_MOESM1_ESM.xlsx-Table_S5-Unnamed_7
Genes (51): VDAC2 APOA1 CYP7A1 APOA4 LCAT STAR VAPB NPC2 SORT1 VDAC1 SOAT2 LDLR APOE STARD3 SOAT1 APOA2 LRP2 APOC2 ABCA1 APOC3 ANGPTL8 LDLRAP1 LRP1 SCARB1 OSBPL5 CETP LIPG LPL ANGPTL4 CYP27A1 NCEH1 APOH NPC1 MYLIP APOC1 TSPO ABCG8 VDAC3 LIPC VAPA APOB CIDEB PLTP PCSK9 ABCB11 LPA ANGPTL3 LRPAP1 LIPA CD36 ABCG5

Column: 13195_2025_1694_MOESM1_ESM.xlsx-Table_S2-Unnamed_8; 13195_2025_1694_MOESM1_ESM.xlsx-Table_S5-Unnamed_8
Genes (279): CCNE2 TUBA3C MT-ND4L MAPK14 COX8A ATP5F1B PLCG1 PSMA7 VDAC2 PSMB5 UBE2G2 TUBB4B KIF5B COX8C ATP5MC3 TUBB2B NDUFA6 DRD1 PRKACA TUBB8 LRRK2 PSMC4 SLC25A5 COXFA4L2 MCU NDUFA11 NDUFA2 GNAI2 BCL2L1 SLC39A9 UBB SDHD NDUFS8 COX5B COX7A2 CAMK2A XBP1 TUBA3E PSMA3 ATP5PB SLC39A4 UQCR10 SLC6A3 SLC39A7 HSPA5 CYCS MT-ND4 SLC25A4 SEPTIN5 ATF6 TUBA8 TUBB1 SYT11 SLC25A6 ATP5PD NDUFC2-KCTD14 TRAP1 PSMC6 SDHC TUBB2A NDUFA1 NDUFA10 CASP7 MAPK12 PSMC2 KIF5C NDUFA13 CALML4 SDHB NDUFB4 SLC18A1 EIF2AK3 UQCRFS1 DUSP1 MT-CO2 PSMD8 PSMA8 MAOA RPS27A SDHA TUBA1B MAP3K5 MT-CO1 ATP5PO COX4I2 KLC2 NDUFAB1 CASP2 TUBB3 PSMA1 NDUFB1 PSMB3 SLC39A6 DDC NDUFA3 NDUFC2 NDUFB7 NDUFS6 MT-ATP8 PSMD9 UBE2G1 PINK1 SLC18A2 NDUFB2 GPR37 KLC4 UQCRC2 NDUFA12 SLC39A5 TP53 ERN1 GNAL TH KEAP1 UQCRC1 MT-ATP6 PSMD14 TXN2 SEM1 NDUFV1 KIF5A ATXN2 SLC39A2 NDUFA9 ATP5F1E PSMA4 PSMA2 EIF2S1 MT-ND2 COX6B2 NDUFB8 CASP3 UQCR11 NFE2L2 PSMC5 NDUFB6 SLC39A1 PSMB7 CALML6 PSMA5 ATP5F1A NDUFC1 SLC11A2 ITPR1 SLC25A31 TUBAL3 MAPK10 ITPR2 DDIT3 CALM1 UBE2L3 SLC39A13 COX7A1 PSMD6 EPRS1 CALM2 NDUFB10 MT-ND1 UCHL1 CALML5 UQCRH UBE2L6 NDUFS1 CALML3 NDUFA5 RYR3 NDUFS2 CCNE1 COX7B GNAI3 PRKACB PSMB2 UBC MAPK9 MAPT PSMD12 ADRM1 NDUFS4 NDUFS5 UQCRQ KLC1 COXFA4 TUBB6 UBA7 UQCRHL NDUFB5 UBE2J1 UQCRB SNCAIP NDUFV2 GNAS GNAI1 CYC1 NDUFA7 ATF4 CAMK2D COX6B1 HTRA2 DAXX SLC39A11 PRKACG DRD2 ATP5F1D ATP5MC2 TUBB4A MAPK13 PSMB6 SLC39A10 CASP6 COX7B2 APAF1 COX7C TUBA1A UBA52 TXN PSMD7 MT-CYB TUBA1C PSMB1 PSMD4 SNCA CALM3 TUBB PPIF CAMK2G COX6A2 ADCY5 NDUFB9 ADORA2A SLC39A12 CASP9 TUBA4A NDUFB3 ITPR3 PRKN NDUFS7 MFN2 SOD1 MT-ND5 SLC39A8 ATP5MC1 MT-ND3 KLC3 NDUFS3 PSMD13 PSMA6 PSMC3 NDUFV3 UBA1 MAPK8 PSMD3 NDUFB11 PSMC1 TUBA3D PARK7 COX5A BAX PSMD1 VDAC3 VDAC1 COX7A2L MFN1 SLC39A3 COX6A1 ATP5F1C MAOB PSMB4 SLC39A14 PSMD11 CAMK2B MT-CO3 PSMD2 MT-ND6 NDUFA8 UBE2J2 ATP5PF MAPK11 COX4I1 COX6C

Column: 13195_2025_1694_MOESM1_ESM.xlsx-Table_S2-Unnamed_9; 13195_2025_1694_MOESM1_ESM.xlsx-Table_S5-Unnamed_9
Genes (287): FGFR1 RHOJ CBLC KIF5B FGF19 ATP6V1E2 CRK KIF3A ATP6V1H PTPN11 MAP3K8 GRB2 INPPL1 FGF3 SNAP25 ACACB RAF1 FOXO3 PIK3R4 PRKACG MAPK10 MAP4K1 HRAS GRB10 MAP3K7 RPS6KA6 MKNK2 PPP1CB PIK3C2A MAP3K14 CRKL MAPK3 PPP1R3B JUN ATP6V0E1 MAP3K6 RRAD SREBF1 SH2B2 ATP6V1E1 FGFR4 PPP1R3D ATP6V0E2 MAPK13 FGF8 GYG1 RPS6KB2 MAPK1 PPARGC1A FOS ATP6V1G2 ACACA PRKACA RPS6 RHOQ FOXO1 STXBP3 PIK3CD EXOC7 EHD1 GRB14 PDPK1 SOS2 PRKCH MAPK12 SHC4 FLOT2 EHD2 INPP4A FGF1 G6PC3 PRKCQ SOS1 NRAS PIK3C2G FGF22 RAC1 SOCS3 G6PC1 PHKG1 PPP1CC PHKA1 MAP3K4 FGF20 PDE3B ATP6V1B1 SHC1 SGK3 EIF4EBP1 SOCS1 SORBS1 MAP3K3 TSC2 PIK3C3 CALML4 MTOR FGF6 PIK3R1 TRIB3 PRKAR1B STXBP4 IKBKB TSC1 MAP3K13 PKLR PRKCZ CALML3 PFKL IGF1R RAPGEF1 INSR HK3 PRKAB1 G6PC2 INPP5A PPP1R3F PRKAG2 IRS1 CAP1 STXBP1 KRAS GCK FGF10 MAP3K12 MAP4K4 PRKACB MAP2K4 MAP2K7 BRAF EIF4E MAP2K6 XBP1 MAP3K9 PRKCD ATP6V0A1 IRS2 TBC1D4 AKT3 HK1 ATP6V1D FGF7 PRKAG1 TLR9 FRS2 PCK2 FGFR2 MKNK1 GSK3A ATP6V1B2 ATP6V1C1 FGF5 TCIRG1 STXBP2 MAPK14 PIK3CA RHEB PHKA2 ATP6V0D1 PPP1R3C PRKAG3 PRKCI MYO1C FASN SOCS2 MAP3K10 ARF6 PPP1R3A PTPN1 RPTOR PYGB FGF16 ATP6V0D2 EIF4E2 FGF2 PYGL GAB2 RPS6KA2 PPP1R3E PRKAR2A PHKG2 RAC2 RAB4A CBLB SHC3 RPS6KB1 PRKAR1A MAP2K1 SLC2A4 CALML5 MAPK8 MAP2K2 ARHGAP33 PPP1CA SRF EGR1 FGF9 PCK1 PRKCA GYS1 MAP3K2 CALM1 ARAF MAP3K11 GAB1 HK2 ATP6V0B RPS6KA5 MAPK9 AKT2 MAP4K5 MAP2K3 ATP6V1C2 RPS6KA1 SOCS4 MAP4K2 FBP2 MAPK11 ATP6V1A FBP1 ATP6V1F MAP2K5 RPS6KA4 SGK1 BAD KLB ATP6AP1 FGF23 SNAP23 PIK3CB PTPRF ATP6V0A2 FGFR3 GYS2 PIK3R2 REG1A FLOT1 MAP3K5 ARF1 PTEN RPS6KA3 MAPK6 IRS4 MAP3K1 PIK3CG MAPK7 ENPP1 KL FGF4 MINK1 FGF18 ATP6V1G3 FLT3 PIK3R3 LIPE SHC2 CALM2 INS ATP6V1G1 MAPK4 PRKAA2 FGF17 EIF4E1B PRKAA1 PFKM ELK1 SGK2 PRKCB PHKB ATP6V0A4 THEM4 CYTH3 TRIP10 CALM3 VAMP2 PYGM STX4 ATP6V0C PRKAR2B CALML6 MAP4K3 CBL SLC2A1 PRKAB2 GSK3B FLT3LG HKDC1 AKT1

Column: 13195_2025_1694_MOESM1_ESM.xlsx-Table_S2-Unnamed_10; 13195_2025_1694_MOESM1_ESM.xlsx-Table_S4-Unnamed_4; 13195_2025_1694_MOESM1_ESM.xlsx-Table_S5-Unnamed_10
Genes (183): CXCL3 FAS GRB2 NFKBIE CUL1 PGAM5 TAB1 NOXO1 NFKB1 RFK RPS6KA4 CXCL2 RIPK3 AKT1 CLIP3 PLK1 RBCK1 KSR1 PIK3R3 IL18R1 IKBKG RNF31 PPP2CA BCL2L1 CYLD NOD2 JUN AKT2 RACK1 CSF2 NFKB2 MAP2K3 TRADD PTPRCAP SOS1 CREB3 MAPK12 DIABLO SMPD2 RPS27A UBC LTA SKP1 CXCL6 RELA MAP3K1 USP21 JUNB BTRC SPPL2B IL1B PYGL NOX1 MAPK11 CREB3L2 CCL5 NRAS ICAM1 TAB3 MAP3K3 PTGS2 CCL2 MAPK1 MADD BAD CXCL5 PIK3R1 MAPK14 MAP2K4 LIF GLUL MLKL RPS6KA5 TRAF3 MMP9 CREB5 CASP9 RIPK1 MAP4K2 RAF1 DNM1L HSP90AA1 VCAM1 TXN SHARPIN MAP3K14 OTUD7B BIRC3 EDN1 HRAS DAB2IP CASP3 USP4 NFKBIA PIK3CD VEGFD TRAF5 TNFRSF1A CX3CL1 TRAF2 CREB3L1 TNFRSF1B CREBBP FADD SELE APAF1 CASP8 CHUK BAG4 SOCS3 FOS TBK1 BCL3 CXCL10 CREB1 FBXW11 MAPK10 BIRC2 IFNB1 ADAM17 MAP2K6 CEBPB UBA52 PIK3CB UBB CASP10 PIK3CA CREB3L3 MAPK13 MAP3K7 IRF1 TAX1BP1 BAX SMPD3 USP2 RFFL CSNK2A1 CSF1 CXCL1 REL ATF4 VEGFC CDC37 MAP2K1 TRAP1 TNFAIP3 TANK TRAF1 CCL20 SPPL2A MMP14 TNF MAP2K7 PRKCZ PIK3R2 NSMAF NFKBIB ATF2 XIAP IL15 MAPK8 CASP7 MMP3 JAG1 OTULIN ITCH KSR2 KRAS BID IL6 MAPK9 MAP3K8 MAPK3 CFLAR RAC1 TAB2 IKBKB CREB3L4 MAP3K5 ATF6B PSMD2 AKT3 CYBA

Column: 13195_2025_1694_MOESM1_ESM.xlsx-Table_S2-Unnamed_11; 13195_2025_1694_MOESM1_ESM.xlsx-Table_S5-Unnamed_11
Genes (135): CACNA1F ATF2 PRKCB PRKACB CD36 ACSL3 KCNMB1 AKAP5 AHCYL1 ATP1B3 SNAP25 RAP1A GNAI2 GNB1 GNG13 STXBP1 ITPR3 GNA15 RAB3A KCNN4 SYT5 PRKAR2A CACNA1C GNB5 GNG3 ADCY5 GNB3 MARCKS ITPR2 PLCB1 PRKACA PCLO CREB3L3 ADCY2 IQGAP1 SLC2A1 FXYD2 KCNN1 PLCB3 KCNB1 GNG4 GNAS PDX1 KCNN3 GNG8 PLCB4 ATP1B2 KCNC2 CAMK2G GCG KCNMB4 ADCY3 ATP1A3 GNG2 RYR2 PRKACG ATP1A4 GCK INS ADCY4 GNB2 CACNA2D2 ATF4 CACNA1A GNG5 KCNMB3 GNG7 ATP1A1 ADRA2A CCK KCNMB2 ATF6B CAMK2B STX1A GNG10 ADRA2C RAPGEF3 CREB5 KCNU1 ADCYAP1 KCNMA1 CREB1 GNAQ PRKAR1A KCNG2 FFAR1 CREB3L1 ADCY1 CACNA1S GNA11 CREB3 GLP1R CHRM3 CCKAR KCNS3 VAMP2 ATP1B1 TRPM4 ITPR1 ATP1A2 GNA14 CREB3L2 CACNA1E PRKCG CAMK2A KCNJ11 GNB4 PRKCA ABCC8 GNG12 PRKAR1B ADCY9 CREB3L4 ADCY7 CACNB3 RIMS2 ATP1B4 GNG11 KCNN2 SLC2A2 ADCY8 CACNB2 RAPGEF4 PLCB2 GNGT1 ADCYAP1R1 CAMK2D GIP GNAI1 GNGT2 GPR119 ACSL4 PRKAR2B CACNA1D ADCY6

Column: 13195_2025_1694_MOESM1_ESM.xlsx-Table_S2-Unnamed_12; 13195_2025_1694_MOESM1_ESM.xlsx-Table_S3-Unnamed_3; 13195_2025_1694_MOESM1_ESM.xlsx-Table_S5-Unnamed_12
Genes (113): SLC18A1 PLA2G4C PLA2G4B CASP3 DUSP1 PLCB4 MAP2K1 DDC RAF1 HTR3E SLC18A2 CYP4X1 APP ALOX12B GNG4 HTR1A KCNJ9 CYP2C19 ADCY5 GNAI3 KCNJ3 JMJD7-PLA2G4B PLA2G4F MAOA CACNA1A MAPK3 ITPR3 CYP2D6 PRKACG HTR3D CACNA1B PRKCA GNG8 PRKCG GNGT1 GNB4 KCNJ6 GNAI2 GNB3 HTR5A CACNA1F GNG5 PLA2G4D GNG7 GNAO1 KCNJ5 PLCB2 ARAF CYP2C8 HTR3C GNAQ ALOX12 GNAS HTR2B CYP2J2 GNB1 GABRB2 ITPR1 HTR1B HTR4 TPH2 TRPC1 KRAS GNG3 ALOX15 CACNA1C MAPK1 KCNN2 HTR7 CYP2C18 HTR2C GABRB1 GNAI1 PLA2G4E GNGT2 NRAS CYP2C9 PRKCB TPH1 MAOB HTR1D KCND2 PRKACA PRKACB GNB2 BRAF HTR1E PTGS1 GNB5 RAPGEF3 ITPR2 HTR1F PLCB3 PTGS2 PLCB1 HTR3A GNG2 HTR2A CYP2D7 HTR3B HRAS PLA2G4A HTR6 ALOX15B GNG12 CACNA1D ALOX5 CACNA1S GABRB3 SLC6A4 GNG10 GNG11 GNG13

Column: 13195_2025_1694_MOESM1_ESM.xlsx-Table_S2-Unnamed_13; 13195_2025_1694_MOESM1_ESM.xlsx-Table_S5-Unnamed_13
Genes (147): NCOA3 KRT38 CREB3L1 CREB3 PIK3R3 MMP2 MAPK14 PLCB2 GPER1 CALML4 BRAF PIK3R2 KRT33A KRT23 MAP2K2 PLCB3 MMP9 KRT39 KRT28 ADCY3 GABBR2 GNAS SHC3 KRT20 TGFA HSP90AB1 KRT34 CHUK KRT33B ADCY1 GNAI1 PIK3CD KRT15 KRT26 HSPA1L HSPA1B CALM1 CREB3L4 PIK3R1 KRT36 GNAI3 HSPA2 CTSD CREB5 PIK3CB ITPR1 HSP90B1 GNAI2 KRT16 CALM3 IKBKG CALM2 OPRM1 KRT24 SHC1 SOS2 CALML5 HSPA8 ADCY6 AKT1 HSP90AA1 ELK1 NCOA1 GNB1 ESR2 KRT13 ATF2 KCNJ5 KCNJ6 KRT37 KRT10 ESR1 PRKCD ADCY2 CREB3L3 PGR PIK3CA NCOA2 EGFR PRKACG ADCY4 IKBKB BCL2 ADCY9 KRT32 RAF1 CALML3 JUN ADCY5 PLCB4 FKBP5 MAPK1 HBEGF PRKACB POMC MAPK9 ATF6B TFF1 PRKACA KCNJ3 KRT12 ADCY7 GRB2 EBAG9 ITPR2 SHC2 AKT3 ADCY8 ITPR3 SHC4 PLCB1 HRAS KRT19 KRAS HSPA6 CREB1 KRT17 KRT40 GNAO1 NFKB1 NOS3 MAPK3 ATF4 KRT9 KRT18 AKT2 HSPA1A CALML6 GABBR1 SP1 KRT27 CREB3L2 KRT31 KRT35 MAP2K1 SOS1 KRT14 GNGT1 KCNJ9 RARA NRAS FOS GRM1 FKBP4 SRC KRT25 GNAQ

Column: 13195_2025_1694_MOESM1_ESM.xlsx-Table_S2-Unnamed_14; 13195_2025_1694_MOESM1_ESM.xlsx-Table_S5-Unnamed_14
Genes (51): GK SLC2A4 PIK3CD SLC2A2 IKBKB INS HKDC1 IRS1 PRKCE GCK MAPK1 PHKA2 IRS2 SOCS1 IRS4 PIK3R3 MAPK10 HK2 SOCS2 HK3 PIK3R5 PIK3R1 CACNA1C PDX1 PKLR PIK3R2 SURF1 INS-IGF2 INSR CACNA1G HK1 CACNA1A SOCS3 SOCS4 CACNA1E ADIPOQ PKM MAPK9 KCNJ11 PIK3CB MAPK8 CACNA1B PRKCD MAPK3 MAFA PIK3CA TNF CACNA1D ABCC8 MTOR PRKCZ

Column: 13195_2025_1694_MOESM1_ESM.xlsx-Table_S2-Unnamed_15; 13195_2025_1694_MOESM1_ESM.xlsx-Table_S3-Unnamed_12; 13195_2025_1694_MOESM1_ESM.xlsx-Table_S5-Unnamed_15
Genes (77): RPS6KA6 CALML3 PPP3R2 PRKACB ADCY1 GRM5 RPS6KA3 PRKCB CAMK2G RPS6KA2 ITPR1 ARAF CALM2 PRKCA RAP1A EP300 ATF4 HRAS PRKACA GRM1 DLG1 ADCY8 CALM3 GRIN2A DLG3 NEFL RAPGEF3 MAP2K2 DLG2 PPP3R1 CALML6 DLG4 GRIN1 GRIA1 CALML4 PPP3CA CACNA1C RAP1B PLCB3 GRIN2B CAMK2B NRGN CAMK4 ERBB4 PPP3CC CALM1 MAPK3 PLCB4 GRIN2D PLCB2 CREBBP CAMK2D GNAQ PPP3CB CAMK2A PRKCG MAPK1 PRKACG CALML5 RAF1 GRIA2 SRC NRG1 MAP2K1 GRIN2C PPP1CC ITPR2 PLCB1 RPS6KA1 BRAF PPP1CB KRAS ACTN2 PPP1R1A PPP1CA ITPR3 NRAS

Column: 13195_2025_1694_MOESM1_ESM.xlsx-Table_S2-Unnamed_16; 13195_2025_1694_MOESM1_ESM.xlsx-Table_S5-Unnamed_16
Genes (142): CBLB MDM2 SKP1 UBE2E3 NEDD4L TRIM37 ELOB ANAPC11 HERC1 RHOBTB2 UBE2F MGRN1 ELOC SYVN1 WWP1 SMURF1 CDC27 BIRC2 KLHL9 ITCH UBE2G2 DDB1 SIAH1 NHLRC1 VHL UBE2Q1 RNF7 COP1 UBE2J2 UBE2D4 SKP2 UBE4A UBE2L6 UBA2 UBE2D1 CDC26 PRKN SAE1 FBXO4 UBE2U UBE2K ANAPC2 UBE3A BTRC UBA7 UBE2B TRAF6 BRCA1 UBE4B CUL4B UBE2Q2 FZR1 RPS27A UBE2J1 ANAPC4 AIRE WWP2 RBX1 UBC PIAS4 HERC3 BIRC7 HUWE1 UBE2E2 UBE3B FBXW7 UBE2H ANAPC13 ANAPC10 SMURF2 UBE2C UBE2I TRIM32 CUL4A KEAP1 NEDD4 UBE2O PML FBXW11 UBE3C UBE2N CUL7 UBE2W UBA52 KLHL13 ANAPC15 UBE2S RCHY1 CUL2 PIAS3 CDC20 BIRC6 UBE2R2 UBE2D3 UBR5 UBA3 ANAPC5 DET1 XIAP UBA6 UBE2QL1 HERC4 PPIL2 PIAS1 CDC16 CUL3 UBA1 ANAPC1 UBE2Z SOCS3 RHOBTB1 CDC34 CBLC CUL1 ERCC8 TRIP12 UBE2E1 PIAS2 UBE2D2 UBE2M UBOX5 FANCL CUL5 UBE2L3 UBE2A CBL ANAPC16 STUB1 MAP3K1 DDB2 UBE2G1 FBXO2 FBXW8 BIRC3 PRPF19 UBB ANAPC7 UBE2NL CDC23 SOCS1 MID1 HERC2

Column: 13195_2025_1694_MOESM1_ESM.xlsx-Table_S2-Unnamed_17; 13195_2025_1694_MOESM1_ESM.xlsx-Table_S5-Unnamed_17
Genes (57): MGST1 GCLM GSTM5 IDH2 SMS NAT8 GPX6 GPX4 GSTA3 MGST3 GSTO2 GCLC GSR ANPEP TXNDC12 RRM2 GPX1 GSTA1 LANCL1 GSTM2 IDH1 SRM GPX2 MGST2 OPLAH GGT7 GPX5 GSTM1 GSTA2 GSTA4 PRDX6 CHAC2 GSTT1 GGT1 GSTT2B RRM2B GSTK1 GPX8 GPX3 CHAC1 PGD GSTP1 ODC1 GGCT GSTM3 HPGDS GSTA5 RRM1 LAP3 GGT6 GSTO1 GPX7 GSTM4 GSTT2 GGT5 G6PD GSS

Column: 13195_2025_1694_MOESM1_ESM.xlsx-Table_S2-Unnamed_18; 13195_2025_1694_MOESM1_ESM.xlsx-Table_S3-Unnamed_6; 13195_2025_1694_MOESM1_ESM.xlsx-Table_S4-Unnamed_12; 13195_2025_1694_MOESM1_ESM.xlsx-Table_S5-Unnamed_18
Genes (367): COX7A2L DDIT3 MAP2K2 PSMB5 GPX1 TARDBP NDUFB5 ACTR1B PSMB7 NXT2 DNAH11 RAE1 DNAH3 BCL2 NEFM COX6B2 UBQLN2 ATP5PO SMCR8 SMIM40 MAPK12 GPX3 SRSF7 PSMB2 DNAL1 DCTN4 DNAH1 HAP1 DNAH2 KLC4 PSMA1 NUP37 PIK3R4 MAPK11 NXF2 ATP5F1E PIK3C3 MAP1LC3A PSMA4 NUP35 WDR41 NDUFA2 NDUFB4 UBQLN3 PSMD1 NUP210L COX8C TANK NUP188 PRPH PPP3R2 MT-ND5 MT-CO1 COX7B SDHD DNAH8 BECN2 TPR TUBA8 COX6A2 ATG101 BCL2L1 CST3 GRIN2D COX7B2 SETX NDUFA8 ATG14 NDUFB6 NUP54 ACTR1A COXFA4 MATR3 ATP5F1C UQCRB NDUFAB1 PSMC5 FIG4 TOMM40L VDAC1 NDUFS8 RAB5A COXFA4L2 ATP5PB PSMD3 ATG2A COX6C HSPA5 COX6A1 NDUFB3 ATP5PD NDUFA1 TNFRSF1A PSMD11 TNFRSF1B MAP3K5 TUBB4A CASP1 GPX6 BAX PSMA7 ATG13 ERBB4 MT-ND4L ATP5F1D TUBB2B NDUFV1 GPX2 GRIN1 ACTR10 PSMC6 TUBAL3 OPTN NDUFS4 ERN1 KLC3 KLC2 UQCRHL POM121L2 NDUFA12 PSMD7 MAP2K3 TOMM40 TUBA1C NDUFB8 UBQLN4 RANBP2 TNF NUP153 SDHA PSMD2 PSMC2 NDUFC1 DNAH12 UQCRC1 DNAH14 NDUFA5 NDUFB11 TUBA3C DNAI1 ATF4 NUP98 CHCHD10 NDUFS6 PSMB6 PFN4 NDUFA13 NDUFB1 NDUFA10 PSMA5 NRG2 HNRNPA1 CASP12 PPP3CA CYCS MT-ND1 PSMD13 AMBRA1 ULK1 NUP88 TUBB1 PFN2 SIGMAR1 NUP93 DNAI2 NRG3 UQCRC2 UQCR10 NUP205 NDUFS3 SQSTM1 NCBP1 NXF3 APAF1 PSMD8 NDUFB9 NUP107 PSMB1 TP53 PSMD12 PSMB4 MAP1LC3C SLC1A2 PSMD4 DNAH9 WIPI2 DNAH17 NDUFB10 ATP5MC3 FUS TBK1 VCP GPX7 DCTN3 MCU NUP214 DNAH5 NDUFA11 ACTG1 MAP1LC3B ITPR3 RAB1A PSMD9 ATP5MC1 DNAH10 DCTN5 NDUFS5 SEM1 MAP1LC3B2 NDUFB2 CYC1 NUP160 DAXX NDUFB7 ANG GRIN2B ATXN2L PSMC4 ATP5MC2 SDHC MT-ND3 NDUFC2-KCTD14 NDUFA6 CHMP2B PSMA3 KIF5C BID VAPB MT-CO2 NEFH UBQLN1 MT-ND6 TUBB SOD1 NDUFV2 RAB39B NUP210 NDC1 RB1CC1 UQCRFS1 BECN1 MT-ND4 HDAC6 TUBA1B RAC1 GRIN2A COX8A TUBB2A TRAF2 TUBB4B PSMD6 DNAL4 XBP1 NRBF2 ACTB NDUFS1 NDUFA9 NDUFV3 COX7A2 ATP5F1B POM121 HNRNPA3 GLE1 CASP3 TUBB8 SRSF3 POM121C TUBA1A NEFL NUP58 UQCRH MT-ATP8 MT-ATP6 ATG2B PSMA8 GRIA2 COX6B1 COX4I1 NDUFC2 PSMD14 ALS2 RAB8A WIPI1 PFN1 CCS NOS2 DNALI1 C9orf72 GPX5 GPX8 PFN3 HNRNPA2B1 SDHB NDUFS7 NUP85 NDUFS2 PPP3R1 NUP62 EIF2S1 NUP155 TUBA3D PPP3CB NOS1 CAT NXT1 NXF2B HNRNPA1L2 TUBA4A COX5B UQCRQ COX5A TUBB3 PSMB3 SEC13 DCTN2 NRG4 ANXA11 TUBA3E ULK2 SPG11 NUP43 NXF1 SEH1L MT-CYB EIF2AK3 MAP2K6 ATXN2 KIF5A COX4I2 MTOR PSMA6 DNAH7 PSMC1 PPP3CC DCTN1 TUBB6 GRIN2C BAD GRIA1 DERL1 PSMC3 COX7A1 UQCR11 PRKN COX7C PINK1 KLC1 CASP9 NUP133 ATF6 DNAH6 NUP50 MT-ND2 KIF5B ADRM1 ATP5F1A NDUFA7 ANXA7 ALYREF MAPK14 ATP5PF PSMA2 NDUFA3 MT-CO3 DCTN6 NRG1 MAPK13

Column: 13195_2025_1694_MOESM1_ESM.xlsx-Table_S2-Unnamed_19; 13195_2025_1694_MOESM1_ESM.xlsx-Table_S5-Unnamed_19
Genes (170): MBTPS1 SEC61A1 MARCHF6 RNF5 SSR3 SEL1L2 CRYAB FBXO6 TUSC3 ERP29 NFE2L2 SEC24D ATF6 UBXN4 DNAJC5B UBQLN4 SAR1B EDEM3 PPP1R15A BCAP31 GANAB MAN1C1 SEC63 DNAJC10 WFS1 DERL2 STT3A SSR2 HSPH1 SKP1 UBE2D3 MOGS OS9 ERO1B SIL1 EIF2AK2 EDEM1 MMP24-AS1-EDEM2 PDIA6 PREB HSPA8 NSFL1C UBXN6 SEC24B UBQLN3 ATXN3 MAPK8 HSPA1B CUL1 HSP90B1 HSPA1A SEC31A DAD1 DNAJC1 HSPA1L UBE2D1 ERLEC1 PDIA3 RNF185 SEC24A UBE2J1 VCP RAD23B PDIA4 HSP90AB1 STUB1 DDIT3 UBQLN2 UGGT2 XBP1 SEC62 CASP12 DNAJB12 MAN1A1 BAX ATF4 BAK1 CAPN2 RRBP1 DNAJB2 UBE2D4 TRAM1 BCL2 UBXN1 UFD1 SYVN1 SEC61B SAR1A DDOST DNAJA2 RPN2 SVIP DNAJC3 HSPA5 MAP2K7 LMAN1 NPLOC4 MAN1B1 HYOU1 SSR4 MAPK10 LMAN1L MAP3K5 UBE4B UGGT1 DNAJA1 AMFR P4HB RPN1 PRKCSH EDEM2 HSPA4L MAN1A2 SEL1L EIF2AK4 MAPK9 ATXN3L SEC61A2 SELENOS TXNDC5 ERN1 UBE2D2 RBX1 CAPN1 UBE2G2 CANX CRYAA CKAP4 SEC24C UBE2G1 ERO1A HSPBP1 DNAJB11 PRKN CALR DNAJB1 HSPA2 DNAJC5 ATF6B EIF2AK3 NGLY1 UBXN2A STT3B PLAA EIF2S1 UBQLN1 BAG1 YOD1 HERPUD1 BAG2 SEC61G HSPA6 DNAJC5G SEC23A FBXO2 UBE2J2 TRAF2 UBXN8 MBTPS2 TRAM1L1 RAD23A DERL1 SEC31B EIF2AK1 SSR1 DERL3 SEC13 SEC23B HSP90AA1 LMAN2
